Gene lists read by software from the paper's tables and supplementary files (Rummagene). Names were converted to human gene symbols, whatever the organism studied; row order is not kept.

Genes (9): APOBEC1 APOBEC3D APOBEC4 APOBEC3C APOBEC3A APOBEC3F APOBEC3B APOBEC3G APOBEC2
Column: 41598_2019_43575_MOESM2_ESM.xlsx-Supplemental_Table_3-Unnamed_1
Caption: from MM/MGUS patients in our institutes. The patient characteristics are shown in Supplemental Table **1**  Supplemental Tables

Paper: PMC6509214
